Paper: PMC7193279
Source: Rummagene, which extracts columns of genes from supplementary tables. Genes are given as human symbols even where the study used another organism, and not in the table's order.

Column: BMRI2020-3268505.nxml--Module_1
Caption: module 2. Most of the module genes showed high node degrees in PPI network (**Table 3**)  List of degrees for modular genes in PPI networkNodeH2AFXHIST2H3DHIST1H4IHIST1H4HHIST1H1CHIST1H3EH1F0HIST2H2BEHIST2H2AA4HIST1H2BDHIST1H2BCHJURPBTG2
Genes (9): GPR4, ADRA1D, GRPR, AGTR1, P2RY6, LPAR4, P2RY2, F2RL2, CCKBR

Column: BMRI2020-3268505.nxml--Unnamed_2
Genes (12): H2BC5, H2BC21, BTG2, H2AC19, H1-2, H4C9, H1-0, H3C6, HJURP, H2AX, H3C13, H4C8
